Paper: PMC13753672 (part 12 of 61)
Source: Rummagene, which extracts columns of genes from supplementary tables. Genes are given as human symbols even where the study used another organism, and not in the table's order.

Column: PTR-40-6154-s001.xlsx-Sheet1-Unnamed_30
Genes (483): ATP8B3, RBKS, ADSS1, NKAIN1, DNPH1, MTFR2, ACSBG1, OGDHL, DGAT2, CALR3, IL33R, TALDO1, HMGCS2, CSF2RB, CPT1A, RNF128, AQP5, MRPL16, TEX2, MOAP1, TWIST2, CMC2, IL12RB1, CDT1, NECTIN1, DMKN, SLC7A11, NOS2, ENTPD5, VMA12, CYP26B1, CD53, MBNL3, CYB5A, DNAJC9, RECQL4, UAP1L1, RAD51, PTGIR, SERPINI1, TESMIN, LRP4, KRT17, FNDC9, LYPD6B, XDH, USP50, NEURL3, GRHL1, MPC2, RRP12, RHEBL1, RRM2, MCM7, PLIN4, SLC16A5, NRXN2, VGF, CCL2, EPPK1, RND1, RPA1, ALS2, M1AP, ATP8B4, UPK3BL1, PLA2G4A, PEX11A, PCNA, TBC1D2, CLBA1, CFAP161, PADI2, ABCC2, CHD1L, UQCR10, SAT1, ID1, PPBP, GPR137B, SELP, ANGPTL4, NUDT1, TAFA5, LRRC8D, MCM10, AUNIP, SLC25A5, GDPD1, MMP10, GJB4, SYN2, SLC48A1, DUSP9, PPCS, HEATR1, PGD, MFSD1, LRRC14B, CADM4, RAD54L, MEP1A, SAYSD1, EPHX2, FABP4, DNASE2, ALDH3A1, SLC10A3, RNASEH2A, PSMB5, AOC1, SWSAP1, PLET1, TWNK, CCDC124, RBM19, GIPC2, COQ7, DUSP2, TEDC1, TRIM63, TNFRSF1B, EPS8L2, DCTPP1, PHLDA1, CTSA, ADORA2B, FAIM2, SEPHS2, TIMP4, SYNGR1, PRRG4, EXO1, HIP1, CD33, RBM38, CHAF1A, CCL7, HMOX1, TRAF1, SOD2, SPTBN4, CDC6, MAPKAPK2, SPRR2B, PTGS1, FAM180A, CCNO, ABCC1, ANGPT2, TCN1, ITGB7, CMYA5, TLCD2, POLR2K, MAOA, TAF6L, EPB41, CD300A, CCR1, SLC39A4, UPP1, BLVRB, PIK3R5, ACOD1, POP5, FBXO2, FAM110C, NLRC3, TLR4, FNIP2, OLR1, ADGRF5, MRM3, SLCO4A1, PRDX6, FOLR1, POR, GSTA1, H2AZ1, RNASE1, TMEM38B, ALYREF, ASGR1, HLF, MCM3, MFAP3L, CTSL, CCNE1, DHRS3, DNA2, CD14, WDR93, OIT3, COPRS, HAVCR2, BDKRB2, VWF, AICDA, ASF1B, GSTO2, NCBP1, NME1, CDH24, THBD, TNFRSF9, ABCF2, ASB4, BRICD5, PRKAR1B, NRN1, MMP13, RPA2, FRAT2, SLC16A10, NSMCE1, PLCB2, CD80, NUP93, TEDC2, GLUL, AKAP6, NXT1, KRT8, DEPDC7, TMEM202, GINS1, PPARG, EEPD1, GREB1, MMRN2, GRAP, RNF183, QRSL1, TRPM3, DYRK3, PAQR7, SSTR5, SHANK2, CD93, GALK2, TIGIT, COX5A, CCL8, SLC1A2, NELFCD, GSTA2, BAX, CBR3, ABI3, SRXN1, GET3, TXNRD1, SNTA1, TIMM10, AMPD3, FTH1, SMCR8, SAA2, KLHL21, GPATCH3, NYX, UBE2T, ARHGAP44, CXCL5, ORM2, HSPH1, TMEM132A, NFATC2IP, EID3, MCM5, NAGPA, HSPA1L, PUS1, OLFM1, LIF, ZSWIM7, SBK1, MFSD6, AARSD1, SEMA4A, TXN, TSKU, RANGAP1, EMILIN2, GPC1, RMI2, ACOT13, BDKRB1, UFSP1, DNAH6, RAB20, TUBA4A, ASIC1, MCTS2, KRT16, TMEM179, CEBPB, PTPN22, PDE2A, IL18RAP, CTSB, SLC22A23, GSTA5, PHOSPHO1, PSMB3, RELT, ORC1, GCH1, ALOXE3, PHF5A, PTGS2, ESD, NR1D1, GLA, CDCA5, ITPRIPL2, RAMP3, TNFRSF21, IL13RA2, EMB, FTL, BPGM, TNS4, CTSW, PLIN2, SSTR4, GPN2, GSTA3, SLC16A11, ALPL, PITPNC1, RAB5IF, PRDX1, SLC15A3, FGFBP1, IL4R, PLB1, DNMT3L, GPR84, SLC6A7, SLC43A3, SQOR, FLCN, SLC25A33, LTBP1, RFC4, EME1, CXCL1, VNN1, DUSP4, FOSL1, MARK1, RAPGEF5, ID2, KANSL2, ITPA, PRR7, NQO1, ABCB6, GAREM2, ACAA2, GALC, CCR7, ELFN1, NR1D2, CMTM5, DIPK1C, DUSP3, TK1, NSL1, IL6, IL36G, MYO16, LVRN, WFDC3, FANCD2, MBP, TYMS, LIPE, TBL3, PTGES, POLR1E, ACCSL, AQP3, TECTA, LACTB, LAMC2, ABCC4, PTRH1, PROCR, SLC40A1, GDA, MMD, MCM2, SLC43A2, ID3, MMP3, NHP2, CYP2U1, CHAF1B, ALAS1, DPP7, ATP6V0B, PARS2, GMNN, CSRNP1, PSCA, ITGB2, NIP7, TIMELESS, GDNF, SLPI, GSTA4, CD300LB, SHMT1, GSR, KRT76, DNAJB13, STRA6, PDK4, DRC9, ICA1, SLC20A1, GSDME, CD24, GCLC, ETHE1, CIAPIN1, EHF, GCLM, AEN, MPEG1, NUBP1, CSF1R, HRH1, STC1, ATG9B, CDC45, SLC66A1, SLC20A2, CENPM, GRHL2, DTX4, PRTG, IER3, MMP8, SLC5A6, IL1A, NDUFB1, FOXF2, APOB, SLC35E3, GRTP1, SMOX, SNRNP25, TTC39C, RAP1GAP, SQSTM1, CYFIP2, SERP2, TMED1, PITPNM2, DLK2, CENPS, FEN1, SLC11A1, ABCD2, SAA1, CD68, MREG, LGR6, S100A3, GSTO1, DNAJC12, SERPINE1, CSTB, PTGES2, HPDL, KLK6, ANKMY1, BCL2L15, GEMIN6

Column: PTR-40-6154-s001.xlsx-Sheet1-Unnamed_31
Genes (1000): FLRT2, THY1, GHR, ADAMTS15, CHM, ALCAM, LRRC4C, DLC1, RGS2, CAPN11, ACVRL1, DPEP2, CCDC39, TCEA3, GPHA2, RBMS1, KCNN3, RP9, H2BC8, OXCT1, FZD5, CDSN, PPIG, MRTFA, LAMB3, ANXA2, H2BC9, FST, SPIB, PLXNA4, LLGL2, PLAU, COL5A1, LSS, CFAP210, RAB30, PTN, NPNT, CFAP46, NOTCH3, EBF3, HSPA12A, CRIP1, VILL, LRCH1, AFF3, ACSS2, ZFC3H1, MGST3, ZFP57, SPATA1, CLDN2, CACNA2D1, HES7, ADAMTS10, MSRB3, TMCC3, MX2, EGR1, SERPINB8, CSRP1, PDZD7, PLAC1, MMP28, ADGRE5, PWWP3B, H3C14, RINL, CERS4, PHF19, FOXS1, ALDH6A1, SLC9A9, PGAP1, STX1B, ACOT11, KLHL28, CCND2, TAGLN, ADGRG6, MR1, TTYH1, TNC, CDON, NPPB, PCDHGC5, THBS1, LCORL, NUAK2, LBH, KIF5A, ANO1, MFSD2B, SC5D, PDLIM5, VEPH1, SAMD9L, GALNT18, NHS, SIX5, GLIS2, ANGPTL6, RNF207, SH3GL3, GPR88, ADCY1, PCMTD1, GBGT1, ZC3H7A, CARD14, POSTN, ARAP1, CYP11B1, RB1CC1, CLEC2D, KLF6, PLEK, ANPEP, PIANP, IDS, NSDHL, CHRNB1, HOOK3, ADAMTSL2, GPC3, SPARCL1, ACTA2, KRT15, MAP2, DISP2, GPR85, DNHD1, ISLR, SELENOP, SMTN, DENND11, SP100, ZBTB20, ITGA6, NTRK3, SEC16B, TNNI3, LENG8, PLP2, ALOX5AP, AOC3, FHIP1A, PHYHD1, PROB1, MAP2K6, SPRED3, GABRE, COL6A1, PBX4, INPP1, MAPT, COQ8A, KLHL33, KIRREL3, DYNLT3, ZCCHC7, SLC7A7, ESF1, EDIL3, ADD2, DBT, RAB3D, ITGAV, KLHDC8A, GPR75, GPR162, TUT4, SORCS1, LPCAT2, ZMAT1, SMARCA1, FAM107A, ATP6V0A4, ASAH2, HAS1, SMOC2, SEMA6A, CCN2, RRAS, OLFML2B, SHROOM3, GRPR, NREP, COX6A2, LYSMD3, LFNG, PRND, ZNF414, DUOX1, KISS1R, RAPSN, PHYHIPL, ARSJ, ABCA9, PRKCA, MVD, FAM169A, FCHO2, SPATA9, MID2, FHL1, IRAG1, IGIP, NFIA, SSC5D, UPK3B, LGALS4, ADAMTSL4, RTL5, KRT13, PRKAG3, CAST, LBP, GDAP1L1, DHRS9, FSTL1, ITGA11, SYNC, GP1BB, OGT, SUSD2, PPP1R3C, RGS8, SLC2A10, MYADM, FAR1, SLC17A9, RTN4R, GPC4, GGT7, LURAP1L, BRD3OS, CD74, UBXN11, HID1, RND3, LAMA4, FBN1, ZFR2, COL1A2, PAPSS2, IGF2, MN1, PLEKHH2, CASK, MYL9, BCORL1, ATP2B4, PCM1, MIS18BP1, CENPF, C3, IKBIP, ARHGAP5, RABGAP1L, HIPK4, SRSF11, COMP, GPR17, PRRX1, CLMN, ADAMTS14, SLC16A4, PLXNA3, ENOX1, FNDC1, PLEKHG2, NPFF, H1-3, GCC2, SLC1A5, PLAG1, H2BC13, DLK1, ARID3B, SAPCD1, CDHR1, RTL1, XRRA1, S100A7A, KIZ, JAG1, CELF2, MARCKS, AFAP1L2, ARHGEF9, ZKSCAN2, CNGB1, RNASEL, NFIX, FBLN2, CLCN6, S1PR3, MINDY2, ZYX, HGF, CCDC88A, AMOT, LRRCC1, NPAS4, LCTL, PPP1R13L, THOC2, GABBR1, PCYT1B, INHBA, GSTT1, CPXM1, PLA2G4B, GLS, FXYD1, VEGFD, CEACAM1, FZD4, SPATA20, ALDH1L2, SCAPER, ATP1B2, AVIL, TNNI2, PCDHGC4, ABI3BP, GPR137C, GAS6, APLN, IGSF9, ANXA8, FMOD, HOXA3, CNTLN, CHADL, MMP9, APP, NDRG1, LRIF1, STARD10, PHACTR1, ADAMTS1, FOSB, LIPG, EFHC1, ZBP1, TNMD, GULP1, TLR1, UVSSA, KYAT3, CD109, NCAM1, SCRN1, PHIP, CP, DENND2D, CALHM5, SLC5A5, KLF8, SCN7A, NR2F6, MICU3, APOL6, STK3, COL4A5, THSD7A, PKP2, LNX1, TFPI, TNFRSF18, CXCL10, SPARC, H3C2, KANTR, MTSS1, MAF, ARNT2, DEPDC1, MT-ND4, UBTD2, SLC2A13, COL6A5, RIPPLY1, NUCB2, TENM4, LRRC46, TBXA2R, OSR2, SLIT3, PYCR1, HDX, GARIN1B, FGD2, PDE1C, SLC18A2, COL11A1, LRRC75A, MDFI, SPACA6, TRAF3IP3, RAB40B, PRELID2, AJM1, GFRA1, MBLAC2, SYT13, IFIT3, DUSP8, COL4A6, ACTN3, FAM20A, GM2A, WNT10B, MASP2, CSRP2, COPZ2, FERMT2, PDE3B, FADS3, FAM13C, SLC12A5, TBX15, IL34, WFDC12, ATP2A3, LCA5L, COL20A1, CHST12, PCDHGA12, RERG, SMC6, PRKAB2, AKNAD1, MAN2A1, STAP2, GBP7, COL1A1, ABCG4, PAPOLB, MFAP4, SEPTIN11, EDN1, TUBB3, CARNS1, KCNIP3, CBLN3, PKP1, GGT6, TXNIP, HMGCS1, ANKRD37, GPR135, ATP11C, SLC22A2, KRT19, PDCD4, PLAT, MECOM, NPR3, LRRC27, CD46, TLR3, PREX2, REXO2, PDZK1IP1, ISG15, HTRA4, MCAM, RECK, TRABD2B, SPRY1, ACP3, LMOD1, DUSP23, CDH11, AHDC1, TLR6, GPC6, LDB3, DEPP1, MBNL2, FAM110B, UBE2L6, ARRDC1, TIPE1, SGCD, AKAP12, NEGR1, XPNPEP2, CALML4, COL5A2, ABLIM1, COL16A1, SNAI2, KLF2, DOC2A, CASP14, P2RY6, PNISR, LMCD1, SLFN5, KLF12, PPP2R3A, STX11, APOBR, ACTA1, RADIL, CYGB, SLC1A3, OMD, RNPC3, FAM114A1, TMEM191C, CLU, RAB3IL1, USP18, CFAP119, VEGFC, MT-ND6, CHRD, CCDC82, BGN, CLMP, TMEM184A, PMVK, ADHFE1, FAT4, PRUNE2, HDAC11, PYROXD2, VCAM1, PKNOX2, PLCB4, PARP14, RIN3, ARHGAP29, FXYD3, EEA1, CCDC80, RIGI, SULT1A1, ROR1, VIM, RBMS3, DIRAS2, MPHOSPH8, GDPD3, KCNRG, RGS20, HAS2, AP1S2, SVEP1, PDK1, HDGFL3, CXCL12, TNR, MICAL1, PLEKHN1, GBP3, TSGA10, F8, TRPV1, HOXD3, MOB3A, TGFBR3L, TMEM123, LOX, BRWD3, PRODH, NR2F2, GGT5, PRKG2, NDRG4, ERO1A, SPATA6, HSPA2, TRO, S100G, RAB11FIP2, DZANK1, EFCAB3, YPEL4, DNASE1L2, DTNA, CREB5, DDR2, MAP1B, P4HA1, RAB36, PAXX, TGFBR2, FER, EGR2, TSPYL4, PORCN, HOXA2, PPM1K, DDO, JARID2, REP15, BCO2, DCN, WNT6, PLSCR2, TLCD3B, CCDC17, FLT3LG, NEXN, GLIPR1, SVIL, NCKAP5, PRSS23, SH3BGRL, IRS1, CAV2, BTBD8, NAALAD2, DDX60, OAS2, RAB6B, ARL4D, CALCRL, RWDD3, CENPE, PCDH18, PRKCG, PSMB9, TET2, DCLK1, CCDC34, CCDC8, ZAN, CX3CL1, MAML2, GJA5, MTMR7, EBF1, ABHD18, AACS, VPS13A, NOX4, IL18, IGF1, COL6A2, AK5, PDGFRL, CMPK2, NOTCH1, SYNM, IQANK1, GLT8D2, ITGA2B, CACNA1A, AP3M2, PTK2B, DQX1, TNFAIP6, GNG7, ARHGAP20, CFAP100, KRT7, STAT1, TSC22D3, MEGF6, GPR173, SULF2, GRIA1, GREM2, EPM2A, ZFPM2, SEMA4G, SFMBT2, CAPN6, ITGA1, PROKR1, APC2, LZTFL1, NHERF2, TMTC3, SLC35G2, GARNL3, PRAG1, LRRC55, CLVS1, SLC29A1, CCSER2, APLP2, TCF7L1, UBD, GLIPR2, ADAMTS5, CCL20, SGCE, WDR72, PITPNM3, CDH13, TTLL3, TMEM132B, PPEF1, PPL, ZDHHC9, CAPNS2, ULBP1, GPR35, SEMA3F, STAT2, NLRP2, SYNPO2, MOSPD2, SLC39A13, EPB41L4B, SH3TC2, SAMHD1, PALLD, AGT, MYMX, SORBS2, NSRP1, MYO9A, HACD4, SSBP3, FBLN5, NRBP2, PEAR1, WT1, H2BC6, SCN2A, PDGFB, BNIP3, COL5A3, ANGPT1, ITIH2, MT-ND2, MMAB, DNAAF3, ADAMTS9, PSD4, CNGA2, ARHGAP33, CCDC148, P4HA2, KRT83, FMN1, TPPP3, KCNK3, PRSS27, RALGPS1, MT-ND5, EGLN3, ERRFI1, TRPM5, TBC1D8B, ADGRD1, SNX32, PCDHGA2, PRR22, UNC13C, PLK2, PRSS53, EPHA4, SMC4, HSF2BP, SPAG6, TFAP2A, CD248, UNC13B, APOD, H2BC4, ROCK2, HOXD4, TMEM44, COL28A1, TMSB4X, ACSL3, EFNB1, RGS11, PKIA, TGFB1I1, RSU1, RPGR, TM6SF1, NPAS3, EPAS1, CUBN, GNG2, GAS2, ATOSB, CYB561, P4HA3, FHL2, MYLK, IKZF2, DCHS2, DPYSL3, FAM135B, ESR2, FZD2, AWAT2, NHSL1, DNM3, SLC66A3, ZCCHC18, MUC2, MFAP5, CREB3L1, MTSS2, CYP46A1, KLHDC8B, PAPPA2, PSD3, FDPS, ANXA6, H1-2, ADRA1D, CEP112, DUSP5, TG, FOXC2, OSBP2, SOCS2, TDRKH, SNED1, IDI1, CTBS, GPER1, NEB, VGLL3, PIEZO2, TCF4, PDGFRA, TLE2, ISM1, RNASE10, PLEKHA4, SYN3, CAV1, CPA1, CISH, CLN3, CLDN19, LRRC75B, LRP2BP, NID2, ELOVL6, NR1D1, ABCA4, ARHGEF15, ACTG2, COL27A1, SELENOW, SORBS3, GJC2, ACADSB, NXF3, IZUMO4, SLC8A1, SLC51A, LRRC17, F3, ARMC2, GATA3, ARHGAP26, ECSCR, GIPC3, PARP16, TIMP3, MTURN, ADAMTS6, CLIP4, AXDND1, TUBB2B, ARHGAP31, BCL11B, LRCH2, ITGBL1, TRPV2, ABCB11, LIMS2, SLC12A2, CSDC2, CCN4, RTP4, PCDH19, RFTN2, ARHGAP18, CD34, HOXC13, PLSCR4, IP6K3, NPY1R, SFRP2, PRELP, TTC14, HYAL1, VCL, FKBP14, COL6A3, CORO2B, IRF7, MYL4, HECTD2, ARID4A, MRGPRF, MVK, EPHB6, H2AC6, TM7SF2, AK4, NHSL2, PGBD1, OSR1, ANKRD35, RBM25, FN1, NFIB, GRK4, HSD11B1, ADAMTS12, CPED1, MX1, COL3A1, PRXL2A, DGKA, SQLE, TSPAN32, RASSF4, CAPS2, HERC3, ANKRD1, TRIQK, ZBTB4, PIPOX, IFI44, SOX9, NKTR, MERTK, PCDHB13, SOHLH2, OGN, PILRA, PRCD, COXFA4L2, OAZ3, S100A1, XAF1, ADAM33, DGKI, SLC25A23, LPAR4, PCDHGA4, AIF1, SYCP1, PI16, LGALS9, SLAMF8, IL1RN, RUNX1T1, PLPP7, SPON2, PLTP, PI15, KLK14, CELF5, CDKL2, AMT, ATP6V1G2, THPO, SCAI, VAMP2, SLC7A5, ANKRD13D, SH3RF3, NYNRIN, LGI4, CDC42EP5, FOXO6, SUGCT, ATRX, KIF21B, DOK2, NOL3, TBX6, SH2D3C, DHX58, MXRA8, NOL4L, DZIP3, MEF2B, SENP7, ITGB4, MAGI3, ROCK1, CTSO, UNC13A, H1-4, ASPN, ZNF292, SMIM40

Column: PTR-40-6154-s001.xlsx-Sheet1-Unnamed_32
Genes (510): HMCN2, UAP1L1, TWIST2, EMILIN2, CD63, GSTA3, HMOX1, RGS4, OLFM1, NLRC3, CD93, NEURL3, AVPI1, RAD54L, SLC16A11, TIGIT, HAGH, TMEM38B, EEPD1, VSIR, GCLM, USP50, FTL, PHLDA1, SYN2, CD33, ACAA2, GIPC2, RNF128, DEPDC7, CAMP, MAPKAPK2, CYB5A, HP, ALDH3A1, UPP1, NAGPA, LVRN, LIPE, TCN1, COMMD4, UPK3BL1, PDK4, GRHL2, CSF2RB, NECTIN1, RNASEH2C, SWSAP1, GPN2, ADAMTS7, RNASE1, CISD1, MMP8, ENDOU, RAPGEF5, MCM7, ADSS1, GAREM2, CCNE1, PIK3R5, POR, CXCL17, ALAS1, TBL3, KANSL2, SLC20A1, TAF6L, MCM3, MOAP1, GSTA1, UCP2, BRICD5, SBK1, GSTA2, CBR3, ZNF394, CENPS, RNF183, S100A3, FOXF2, RDM1, NME1, TSKU, PTGES, GSDME, TNFSF9, HAVCR2, SLC43A2, LIF, MRM3, PDE1B, HEY1, BATF3, CTSB, PMM1, ALOXE3, TMT1B, CDCA5, SCO2, IER3, LCN2, RAB20, ASB4, SLC40A1, LRP4, ACOT13, TOGARAM2, AQP5, DRC9, GPATCH3, CCR1, PGD, PLCB2, IL36G, PITPNC1, RAB5IF, SMOX, SAA1, CCNO, MPC2, ELFN1, VGF, ATP5MC3, CD14, NRN1, MAB21L3, ENTPD5, VNN1, RPS29, GCLC, CHAF1B, SLC6A7, MRPL2, PADI2, TTC39C, CCDC124, TLR4, MGST1, GET3, TIMELESS, ARHGAP45, NR1D1, ESD, DNASE2, RBM19, ZXDA, PRR7, NSMCE1, RHEBL1, SELP, LRRC73, RMI2, CDC6, MMP10, SLC11A1, FRAT2, JUNB, MRPS28, MFSD1, SAYSD1, SLC25A33, IL1A, GSTO1, NQO1, ORM2, CDH24, DUSP9, PTGIR, ACCSL, THEM6, CD300LB, CTSW, AMDHD2, RPS27L, DHRS3, CMC2, SSTR5, GJB4, STC1, CHAF1A, TXNRD1, FER1L6, MEP1A, SEMA4A, TNFRSF9, TMEM179, RENBP, ALPL, PPCS, SPRR2B, AUNIP, ACOD1, IL6, CSRNP1, ISCU, ID2, PLIN2, CTSA, UFSP1, RND1, SRXN1, FLCN, CYFIP2, CXCL5, ABCD2, PIM1, DNAH6, H2AJ, PTGES2, SERP2, MBP, ASIC1, CSTB, NDUFB1, GNGT2, TNFRSF21, CXCL1, TMED1, FTH1, SLC39A4, FAIM2, FABP4, IL12RB1, HRH1, CADM4, ATP8B3, BDKRB1, SQSTM1, ADORA2B, POP7, CEBPB, CD24, SLC10A3, GSTP1, TLCD2, ABCC2, DMKN, TECTA, TTC36, CCL7, ARHGEF10L, PTGS1, ABCF2, DUSP2, DYRK3, SLC25A5, EPPK1, PCDHA9, NUDT1, CD68, CDC45, OLR1, CCDC85B, CLBA1, PPARG, NOS2, RPA2, MRPL16, DLK2, DNPH1, LAMC2, ANGPT2, KLHL21, CSF1R, SPC24, DGAT2, GPR137B, AKAP6, GDA, WDR93, KRT16, SAA2, TK1, TRPM3, AARSD1, ZSWIM7, KRT8, TNS4, GRAP, TRMO, MINDY1, COQ7, CCL11, NUDT9, OGDHL, RAMP3, GTF3C5, NUDT6, CCL2, HIP1, MCTS2, ABCC1, EPHX2, BLVRB, RBM38, IGFBP4, BDKRB2, GDPD1, SLCO4A1, TEC, ETHE1, CYP26B1, FAM110C, TIFA, MMP13, M1AP, FEN1, RELT, COPRS, STEAP4, TMEM132A, IL16, MRGPRE, GLA, SLC43A3, CENPM, EPN3, EHF, LAMTOR4, SOD2, HLF, SLC48A1, CDT1, MREG, PRRG4, BAX, SLC15A3, POP5, TMEM202, SLPI, TRAF1, SSTR4, PDE2A, PLIN4, KCNJ15, WFDC3, MSMP, SERPINI1, ATOX1, SLC1A2, SLCO2A1, PRDX6, ATP6V0E2, KLK6, LY6S, ABCB6, THBD, DDIT4, KRT76, DPP7, CIAPIN1, TRIM63, PLA2G4A, DNMT3L, EME1, GFER, CD80, KRT17, GEMIN6, CD300A, UQCR10, ORM1, LCMT2, GLUL, NSL1, LRRC8D, MYBPC3, AMIGO1, MYO16, PEX11A, EPS8L2, VMA12, HAUS4, SQOR, CDK2AP2, MRPL45, ADGRF5, LGR6, GSTA5, ITGB2, DUSP4, RDH13, XDH, APOB, THBS2, GPC1, CPT1A, FBXO2, AOC1, SHKBP1, SLC20A2, GCH1, RRM2, PRTG, FGFBP1, GDNF, NRXN2, ASGR1, NELFCD, ITGB7, TXN, AICDA, RAP1GAP, LTBP1, DNAJC12, RNASEH2A, PTRH1, SEPHS2, ALKBH7, BCL2L15, CBR1, NXT1, CCR7, SNTA1, AQP3, PLET1, FAM180A, GSTM1, PTGS2, ABCC4, COX5A, OIT3, MAMDC2, KRT5, ATP5ME, ACSBG1, STRA6, ID3, PSCA, DIPK1C, SHANK2, DCTPP1, CMTM5, MCM5, GRTP1, ATP8B4, RANGAP1, PSMB5, MCAT, NYX, FOSL1, ANKMY1, GALK2, DBP, IL18RAP, H2AZ1, PLB1, ATP6V0B, HMGCS2, TMEM79, PITPNM2, ABCC3, GPX4, MARK1, ID1, CFAP161, CCL8, ANGPTL4, PRDX1, TNFRSF1B, NHP2, TUBA4A, NUBP1, HSPH1, SLC5A6, MMD, RFC4, ATG9B, BPGM, GSTA4, IBA57, GSTO2, TALDO1, RPA1, NME3, MRPL34, CTSL, FNDC9, SLC22A23, FOLR1, SYN1, C1QTNF1, TMEM120A, PHOSPHO1, MMP3, SLC25A34, ABI3, IL4R, PPBP, RAD51, MICU1, TBC1D2, SLC66A1, IL33R, PARS2, GSR, ITPA, HASPIN, SLC35E3, VWF, HPDL, ATP5F1E, UBC, PRKAR1B, GFI1B, MCM10, SLC10A6, DPEP1, CALR3, UBE2T

Column: PTR-40-6154-s001.xlsx-Sheet1-Unnamed_33
Genes (1103): SLC17A9, KIF5B, TNC, SLC12A2, SLC16A4, MFAP4, HOXA3, SYCP1, EEA1, TLCD3B, ZBTB41, TMEM123, PIEZO2, TBC1D8B, CEBPG, LPAR4, TAGLN, LYSMD3, DRC8, PROB1, GPER1, TMED5, COL11A1, STARD10, DCN, TM7SF2, KLHL33, CCND2, ATP6V1G2, PYCR1, ZFYVE16, CALCRL, CTSO, DLK1, RALGAPA1, DAAM1, TRPM7, HOXD3, H2BC8, ALDH1L2, FERMT2, PREX2, DPYSL3, UGT1A1, MECOM, JMJD1C, PDS5B, NPFF, FER, REXO2, CXCL10, ALDH6A1, KCNRG, SPARCL1, CNTLN, ARID4B, ETNK1, CCL17, MBLAC2, P2RY6, CREB1, TRIP11, PHYHIPL, XAF1, RND3, WFDC12, SELENOP, CCSER2, IP6K3, EIF5B, ARMC2, ADAMTS12, IGSF9, SOX9, ADAMTS5, FHL1, GNAQ, RPGRIP1L, DNAJC1, CAMK1D, GPR35, RSU1, ECM2, DYNLT3, FHL2, SVEP1, GLI1, TSPAN32, TCP11X2, PALLD, GGT5, HID1, ERO1A, TSC22D2, TDRKH, GARNL3, CAPNS2, PKIA, SCN2A, PCDH19, APOD, EXOC5, CELF5, PANK3, FAM107A, PDGFRL, PYGM, PDZD7, SMIM40, GLIPR1, SFXN2, MTM1, DNM3, SUSD2, ONECUT2, PRKCA, ABCA9, CENPF, CCDC148, PRPF39, CAPN11, PAPOLB, NDRG4, CHD9, SSC5D, GOLGB1, JARID2, BCLAF3, RGS8, LPP, COX6A2, SMC5, RHOBTB3, RGS20, MERTK, RAB40B, EPB41L2, CDC42EP5, MX1, RAB30, ANKRD26, PAPPA, TRIM43B, N4BP2, ADAMTS16, PDLIM5, INHBA, IGIP, NR1D1, H2BC4, PPIG, AMN1, ASH1L, RNF32, RSF1, GBGT1, CLN3, PCM1, NR2F6, ARHGEF9, KLHDC8B, RTP4, PURA, ATP11B, GGT7, FZD4, TGFBR3L, CEP350, MIS18BP1, IL18, RINL, SLC35G2, EIF2AK2, SAMD9L, PDZK1IP1, GDPD3, LSS, KANTR, TNFRSF18, PRND, UPF3B, AKAP11, DEPP1, MARCHF7, LMOD1, GALNT18, CLDN19, IFT74, COL6A3, HAS2, AKAP5, PRAM1, RBM26, NSRP1, LRRC55, EFCAB8, NR3C2, STYX, LAMB3, MAP9, SH3TC2, PROKR1, CDH11, BDP1, CDC50A, TNFAIP6, KIRREL3, CARNS1, COL5A3, SEC31B, ASPM, SLC12A5, ROR1, ATP2B4, DDO, PRXL2A, GPHA2, FLRT2, CDC42BPA, CDKL2, PHF20L1, SEPTIN7, TNNI3, RTL5, COL20A1, EIF2S2, PNISR, TFPI, TANK, LAMA4, ACP3, AP3B2, ATRX, SMC3, ECSCR, SLC9A9, FMOD, TTYH1, ZHX1, STK3, ZFPM2, GULP1, QKI, SH3RF3, SORCS1, HSP90B1, TXNIP, HDGFL3, DUSP8, TRPV2, GPBP1, BMPR2, ZBTB4, CAPN6, PAPSS2, MYSM1, P4HA3, COL27A1, JCAD, ROCK1, AKAP12, REV3L, GGT6, PILRA, SCLT1, THPO, ADAM33, KYAT3, FAM20A, SSB, CALML4, RASA1, CEP162, IFIT3, OGN, NSDHL, PRUNE2, SAPCD1, TLE2, ABCA4, ABCB11, EBF3, NPAS4, MLLT3, SCX, PTN, ERBIN, KTN1, PDK1, SPACA6, DSEL, ZNF292, IRS1, BRAF, DNAI4, ITGA1, TG, MTMR7, ARHGAP18, ELOVL6, PSD3, AGER, ARSJ, EVI5, RECK, KRT19, NHSL1, ALCAM, KLF8, CFAP43, CYP11B1, SYNM, RRM2B, ADAMTS9, STAT2, CEP290, KIF5A, PGAP1, PPM1K, CAV1, CCAR1, IZUMO4, FBXO11, APOL6, ITGA6, SNED1, ZBTB1, COXFA4L2, AFF3, NFIA, MID2, SLC7A5, H3C14, TBX15, GATA3, THBS1, PAK3, ITGA11, CCDC66, NCAM1, EHBP1, CP, CD2AP, RFX3, PRRX1, CCDC122, GPR75, TENM4, BBOF1, KRT15, CREB5, PNN, FAR1, GPR17, MASP2, RAB11FIP2, DPEP2, ANPEP, APP, ACTA2, UNC13C, CCDC80, ACADSB, MSS51, NEMF, NCALD, SPATA1, MAP1B, FAM135B, VCL, KLC3, ETV1, NEXN, NREP, HECTD2, NKTR, MAPK12, LOX, PRKAB2, LFNG, PDE3B, CAV2, GPR85, RAB36, NFIB, KDM7A, PCYT1B, PRSS27, DCLRE1C, ITGB4, ASCC3, CCDC39, SH3BGRL, TUBB2B, GRK4, CAPS2, DZIP3, PIBF1, MT-ATP6, ACSS2, ZUP1, PLPPR3, ACVR2A, ANKRD37, ZSCAN30, NCKAP5, DBT, PLEKHA4, ZBP1, SLTM, NHS, SLC18A2, IMPG2, SERPINC1, CHM, PNMA1, TANC2, SH2D3C, NBEAL1, SLC7A3, COL8A1, SLC66A3, HACD4, PRKCG, GDAP1L1, ACBD5, CFAP46, TMTC3, MSANTD1, SGCD, AFAP1L2, TNNI2, PSD4, CASP14, GNG3, TLR3, MAML2, SC5D, MAGT1, SYNC, CYB561, DIAPH2, PPP2R3A, PLK2, HMGCS1, RPS6KA3, AKAP9, KNL1, ARHGAP20, APPL1, NXF3, P4HA1, NPR3, HOOK3, HLTF, NRBP2, ZC3H6, ADGRG6, OXR1, BGN, PLAT, ARID4A, ADGRE5, AK5, SMC6, PRSS23, ADAMTS14, PLXNA4, IKZF2, SPATA6, FXYD1, SFRP2, UBE3A, IGF2, RBMS1, TINCR, GBP3, USP34, HCN3, LIMS2, PDE1C, MN1, ESF1, CHIC1, CCDC186, CCL20, ESCO1, SEMA3F, CCDC112, RBM20, AMOT, GBP4, EDIL3, ADAMTS15, SEPTIN11, LZTFL1, WNT2B, PRPF40A, XK, ITGBL1, SULT1A1, HGF, SACS, SLC22A2, PLXNA3, CD109, COL5A1, JAG1, SGCE, IDI1, DCLK1, SENP6, COL6A5, EPHB6, RNF207, SERPINB8, TXNDC16, ABHD18, MTSS1, HYCC2, MKI67, PRAG1, CEP83, NHLRC4, GRIA1, PKNOX2, DLC1, PRKG2, MDM4, CCN2, NUCB2, WNT10B, CLEC2D, GNG2, COL28A1, WASHC4, ZAN, GPR162, PPEF1, PAXBP1, TBC1D32, DGKI, LRRCC1, DHX58, OAS2, AMT, COL4A5, VIM, LRIF1, ZCCHC7, H2BC6, FOXO6, CCDC34, PALS1, CDON, ADGB, UPRT, ERRFI1, FAM114A1, HDX, CWF19L2, TSGA10, PLEKHN1, OSTN, H2BC9, ADAMTS6, RBBP6, SH3KBP1, MGA, SNX13, ADAMTS1, TM6SF1, SAP25, GCC2, KLF12, SCRN1, TMEM184C, LGI4, RIPPLY1, POLK, ZFC3H1, MEGF6, ZBED6, CAST, FAM124A, SLAMF8, TRAF3IP3, EMC2, CFP, ATXN1, CLU, GAS2, SPTBN1, PCMTD1, OAZ3, PCDHGB1, GPR88, PTPN4, OSBPL8, RUNX1T1, RAB27B, SP100, DENND2D, PI16, CCDC141, FBLN5, PLCB4, ZFR2, NEGR1, GAL3ST2, LIFR, GJA5, ARHGAP5, ZCCHC18, APLN, SCN7A, SPRED3, HERC6, EFHC1, EMSY, GARIN1A, OGT, NID2, CHADL, SPA17, CDH13, MOSPD2, DHRS9, GLP2R, SEMA4G, COL1A2, SHROOM3, PCDHGC5, YPEL4, TASOR, ATP2B1, PCDH18, PBRM1, GREM2, PHACTR1, RWDD3, RHBDL1, SRSF11, BRWD3, DNAAF3, RESF1, PLAC1, RP2, IGF1, APLP2, TASOR2, CFAP97, DZANK1, RGS11, IFI44, PIK3C2A, CHRD, ENOX1, NAALAD2, TRABD2B, FMN1, SUCO, LLGL2, DDX60, POSTN, BTBD8, FNDC1, SCAPER, TM6SF2, VEGFC, TAB2, IDS, CASK, DUSP5, HERC3, RBMS3, LMBRD2, UVSSA, PHF19, WWP1, CNGB1, LAT2, ARHGAP31, OSR2, ZDHHC20, PLEK, SP4, CCDC88A, YES1, COL3A1, LRCH2, VPS37A, SLK, NIPBL, PCDHGA2, CMPK2, CENPE, KIF18A, RIF1, TPR, ZBTB20, TFAP2A, PRP4K, GPR173, CCDC82, MAP2K6, PDZD8, LPCAT2, SEC16B, KANSL1L, SPIB, PRKAG3, TCF7L1, ALKBH8, ATP1B2, CDHR1, FXYD3, SETD2, RB1CC1, KMT2E, DCHS2, IQANK1, ARHGAP33, LRRC17, CISH, CELF3, MMP28, ZNF431, F3, ABCG4, FAM13C, MAN2A1, TNMD, GBP7, TCF4, SOCS2, GABBR1, MT-ND4, ZDHHC21, FBN1, SLC51A, SLFN5, PLEKHH2, G2E3, GPC6, HAS1, ABLIM1, ARHGAP21, TRIQK, PARP14, PTK2B, ADAMTSL4, ITGAV, ATP11C, PRRG1, ADCY1, EBF1, MYMX, KIZ, PCDHB12, NLRP2, SVIL, CLVS1, CACNA2D1, SPOPL, MINDY2, CNGA2, USP18, MRGPRD, PCF11, TRPM5, CFAP100, ADHFE1, PWWP3B, IRAG1, SLC25A23, NPAS3, SESN3, PI15, EDN1, MYLK, TMEM184A, MAPT, CFAP36, ACTG2, SOHLH2, ZFP62, MPHOSPH8, MBNL1, SLC7A7, UBA6, NOTCH3, LUC7L2, ZC3H7A, RASSF4, EPRS1, IFIT1, STX1B, RERG, CCDC169, LNX1, VPS54, MBNL2, CLDN2, TLR6, PHEX, VAMP2, TEX9, DYNC2H1, ROCK2, GPR135, PHIP, ANGPT1, ISLR, AP5M1, CLMN, MEF2A, OMD, PSIP1, SEMA6A, IFT81, SMARCA1, FILIP1L, PPP1R3C, CSDC2, RTN4R, UNC13B, CCN4, CSPP1, MSRB3, BCORL1, USP53, CD248, MFAP5, TSC22D3, LRP2BP, CD46, ARHGEF15, SLC1A5, FUBP1, DMXL1, PPP4R3B, BCL11B, RBM25, GARIN1B, GHR, S100G, MARCKS, SMOC2, CHMP4C, PYROXD2, NOTCH1, RNASEL, LCTL, DENND4A, FAM151B, RNASE10, WDR72, GLIS2, VGLL3, CDSN, THSD7A, RPGR, ELL2, IL1RN, CDKL5, PHYHD1, XPNPEP2, ZMYM5, CREB3L1, LCA5L, KIF20B, GPR137C, FAM135A, PPP1R12A, UBTD2, SYN3, UPF2, NEK1, TMEM95, IKBIP, STX11, ZBTB37, ANKRD35, ZYX, MT-ND5, WRN, VEPH1, LBH, ASAH2, TMEM44, CCDC62, RFX7, GBP6, RSBN1L, CACNA1A, INPP1, CPED1, PLAG1, ARID3B, VPS13A, EGR2, TMEM132B, SENP7, ACOT11, MR1, U2SURP, ATP13A3, PRELP, SHOC2, TBXA2R, PLAU, ADRA1D, ZNF260, ODR4, CPA1, PAPPA2, ITSN2, FAM169A, RALGPS1, VCAM1, MYL9, UTP14C, SFMBT2, NPNT, AOC3, RO60, NPPB, DEPDC1, MFSD2B, TMCC3, CDO1, CFAP210, MANEA, ZMAT1, TRPV1, TTC3, RSBN1, MYO9A, KCNK3, ANO1, TET2, MICU3, KCNN3, TIMP3, GFRA1, VEGFD, BRCC3, MGAM, GPC4, STAG2, COL1A1, MAGI3, SLC8A1, LCA5, COPS2, SEMA7A, TRO, C1GALT1, PRELID2, SCAI, DGKA, PGGT1B, TAOK1, FCHO2, KLF6, RBM41, CPXM1, THOC2, ABI3BP, RANBP2, MEF2B, PITPNM3, ITIH2, RNPC3, AP1S2, ADGRD1, TTC14, EFCAB3, FZD2, ULBP1, MUC2, TCEA3, MAF, STXBP3, UGGT2, AWAT2, MSI1, SEC62, LRRC39, ARNT2, CORO2B, JAM2, DNM1L, SPON2, S1PR3, DTNA, H1-3, ISM1, PNLDC1, TMEM170B, NTRK3, CHRNB1, H2AC19, CLOCK, NR2F2, MMP9, ACSL3, COL5A2, SORBS2, FADS3, PARP16, AXDND1, PDE5A, JRKL, CELF2, PDGFB, ANKRD1, H2AC6, GLS, RTL1, SLC29A1, TMEM191C, ASPN, SWT1, F8, MYADM, MAP2, ZFHX4, LRRC4C, IRF7, SERINC4, HOXD4, FST, MX2, UBN2, TOP2B, PPP3CA, NOX4, GSTT1, S100A7A, SHPRH, PPL, COL4A6, H1-4, KIF5C, MTSS2, APOBR, SMC4, THAP2, RABGAP1L, RGS2, OSR1, EPHA4, GRPR, MT-ND2, ARHGAP29, REP15, SNAI2, LUC7L3, SLC2A13, CBLN3, MT-ND6, ANKRD12, DOCK11, ADAMTS10, CCDC17, KRAS, GLT8D2, BNC2, COMP, SLC25A36, TTLL3, NDRG1, PTGER1, LCORL, OSBP2, CHML, ATP2A3, VCAN, FLT3LG, FZD5, ZMYND15, FAT4, SPAG9, TNR, INTS6L, FOXS1, FAR2, MT-ATP8, CEP170, APC, NOL8, TUT4, NEB, GIPC3, DQX1, MTCP1, BOD1L1, SPRY1, KLHL28, CEP112, DDR2
